Paper: PMC8545815
Gene lists read by software from the paper's tables and supplementary files (Rummagene). Names were converted to human gene symbols, whatever the organism studied; row order is not kept.

Column: Table2.XLSX-Sheet1-ID; Table1.XLSX-Sheet1-ID
Caption: Click here for additional data file
Genes (200): ABCA1, ABI1, ACVR1B, ACVR2A, ADGRE1, ADM, ADORA2B, ADRM1, AHR, APLNR, AQP9, ATP2A2, ATP2B1, ATP2C1, AXL, BDKRB1, BEST1, BST2, BTG2, C3AR1, C5AR1, CALCRL, CCL17, CCL2, CCL20, CCL22, CCL24, CCL5, CCL7, CCR7, CCRL2, CD14, CD40, CD48, CD55, CD69, CD70, CD82, CDKN1A, CHST2, CLEC5A, CMKLR1, CSF1, CSF3, CSF3R, CX3CL1, CXCL10, CXCL11, CXCL6, CXCL8, CXCL9, CXCR6, CYBB, DCBLD2, EBI3, EDN1, EIF2AK2, EMP3, EREG, F3, FFAR2, FPR1, FZD5, GABBR1, GCH1, GNA15, GNAI3, GP1BA, GPC3, GPR132, GPR183, HAS2, HBEGF, HIF1A, HPN, HRH1, ICAM1, ICAM4, ICOSLG, IFITM1, IFNAR1, IFNGR2, IL10, IL10RA, IL12B, IL15, IL15RA, IL18, IL18R1, IL18RAP, IL1A, IL1B, IL1R1, IL2RB, IL4R, IL6, IL7R, INHBA, IRAK2, IRF1, IRF7, ITGA5, ITGB3, ITGB8, KCNA3, KCNJ2, KCNMB2, KIF1B, KLF6, LAMP3, LCK, LCP2, LDLR, LIF, LPAR1, LTA, LY6E, LYN, MARCO, MEFV, MEP1A, MET, MMP14, MSR1, MXD1, MYC, NAMPT, NDP, NFKB1, NFKBIA, NLRP3, NMI, NMUR1, NOD2, NPFFR2, OLR1, OPRK1, OSM, OSMR, P2RX4, P2RX7, P2RY2, PCDH7, PDE4B, PDPN, PIK3R5, PLAUR, PROK2, PSEN1, PTAFR, PTGER2, PTGER4, PTGIR, PTPRE, PVR, RAF1, RASGRP1, RELA, RGS1, RGS16, RHOG, RIPK2, RNF144B, ROS1, RTP4, SCARF1, SCN1B, SELE, SELENOS, SELL, SEMA4D, SERPINE1, SGMS2, SLAMF1, SLC11A2, SLC1A2, SLC28A2, SLC31A1, SLC31A2, SLC4A4, SLC7A1, SLC7A2, SPHK1, SRI, STAB1, TACR1, TACR3, TAPBP, TIMP1, TLR1, TLR2, TLR3, TNFAIP6, TNFRSF1B, TNFRSF9, TNFSF10, TNFSF15, TNFSF9, TPBG, VIP

Column: Table8.XLSX-Sheet1-ZNF623; Table8.XLSX-Sheet1-ZNF623_1
Caption: Click here for additional data file
Genes (58): ZNF629, ZNF638, ZNF639, ZNF646, ZNF652, ZNF654, ZNF665, ZNF667, ZNF668, ZNF669, ZNF671, ZNF672, ZNF674, ZNF675, ZNF682, ZNF688, ZNF692, ZNF695, ZNF696, ZNF7, ZNF701, ZNF706, ZNF711, ZNF74, ZNF747, ZNF750, ZNF76, ZNF764, ZNF768, ZNF770, ZNF771, ZNF780B, ZNF787, ZNF79, ZNF8, ZNF80, ZNF804A, ZNF81, ZNF83, ZNF84, ZNF85, ZNF91, ZNHIT1, ZNHIT2, ZNHIT3, ZNRF4, ZP2, ZPBP, ZRSR2, ZSCAN12, ZSCAN16, ZSCAN18, ZSCAN2, ZW10, ZWINT, ZXDC, ZYX, ZZEF1
